Paper: PMC7714020
Gene lists read by software from the paper's tables and supplementary files (Rummagene). Names were converted to human gene symbols, whatever the organism studied; row order is not kept.

Column: RPS-15-358.nxml--Genes
Caption: dT primers. The primers for all assayed genes were used according to previous researches (**Table 1**)  The primer sequences of genes used for the real-time polymerase chain reactionCOL2A1ACANSOX9COL10A1SMAD3GAPDH
Genes (6): SOX9, GAPDH, SMAD3, ACAN, COL10A1, COL2A1
